Paper: PMC8869885
Gene lists read by software from the paper's tables and supplementary files (Rummagene). Names were converted to human gene symbols, whatever the organism studied; row order is not kept.

Column: cells-11-00605.nxml--Receptor
Caption: between activating and inhibitory NK cell receptors (Figure 1) and their cell-surface bound ligands (**Table 1**)  NK cell receptors and ligands [26,34,35,36,37,38,39]Inhibitory Receptors and LigandsCD161KLRG1PD-1TIM3LAG3CD96TIGITNKG2AKIRActivating Receptors and LigandsNKp46NKp44NKp30CD162B4NKG2DTRAILFasL
Genes (10): HAVCR2, TIGIT, TNFSF10, NCR3, CD96, KLRK1, KLRC1, KLRB1, KLRG1, LAG3
